Source: Rummagene, which extracts columns of genes from supplementary tables. Genes are given as human symbols even where the study used another organism, and not in the table's order.

Genes (6): DACT1, DKK1, SFRP1, SFRP2, SFRP4, SFRP5
Column: bjc2011471x1.doc-1-Unnamed_0
Caption: Click here for additional data file

Genes (10): ANPEP, CD14, CD19, CD2, CD33, CD34, CD7, FUT4, MME, NCAM1
Column: bjc2011471x1.doc-2-Antigen
Caption: Click here for additional data file

Genes (6): CD14, CD19, CD33, CD34, CD7, NCAM1
Column: bjc2011471x1.doc-4-Antigen
Caption: Click here for additional data file

Paper: PMC3251886
